Paper: PMC11993516
Source: Rummagene, which extracts columns of genes from supplementary tables. Genes are given as human symbols even where the study used another organism, and not in the table's order.

Column: 12672_2025_2236_MOESM1_ESM.xlsx-control_vs_FA_DEG_final-ID
Genes (394): ACAA2, ACOX2, ACVRL1, ADAM19, ADAMTS2, ADAMTS7, ADAMTSL3, ADGRE1, ADGRG1, ADGRG2, ADRA1B, ADRB2, ADTRP, AFAP1L2, AGFG2, AHRR, ALDH3A1, ALDH4A1, ALPK2, ALX4, AMIGO2, AMPH, ANGPTL2, ANKRD1, ANXA2R, ANXA4, ANXA6, APOBEC3C, APOL3, AREG, ARG2, ARL4C, ARSL, ASTN2, ATF3, ATP10A, ATP2B2, AXL, B4GALNT2, BCAM, BCL3, BEX2, BHLHA15, BIRC7, BMF, BMP4, BMP7, C15orf62, C1QL1, C1QL4, C1QTNF1, C21orf58, CA9, CATSPER1, CAV1, CCBE1, CCDC80, CCL20, CCN1, CCN2, CD70, CD74, CD82, CDA, CDH1, CDH2, CDH3, CDH6, CDT1, CELF6, CFAP70, CFI, CLDN16, CLDN2, CLGN, CMKLR2, COL17A1, COL1A1, COL4A5, COL5A1, COL5A2, COL6A3, COL7A1, COL8A1, CRIP2, CRYAB, CRYBG1, CTSB, CXCL1, CYP1A1, CYP1B1, CYP26B1, CYP2J2, DAB2, DACT2, DCLK1, DDIT4L, DHRS3, DKK1, DMBX1, DNAJB9, DOCK2, DOK5, DPP4, DPYSL3, DPYSL5, E2F1, E2F2, ECM1, ECM2, EDN1, EFNB1, EGR3, ELFN2, EMP1, EMP3, ENC1, ENPP2, EPHA2, EPS8L3, ERVV-2, ETV1, F2R, F3, FAM131B, FAM43A, FBLN2, FER1L6, FGFBP1, FHL2, FHOD3, FIBCD1, FICD, FKBP7, FLRT3, FOXL1, FOXO1, FOXS1, FRMD5, FZD2, GABRD, GADD45B, GALNT10, GALNT14, GASK1B, GATA2, GBX2, GCOM1, GDA, GET1-SH3BGR, GFRA1, GINS2, GLI1, GLT8D2, GNAI1, GPR132, GPRC5A, GPSM3, GRM1, H3C6, HAPLN3, HES1, HLA-DMA, HLA-DMB, HMGCS1, HR, HS3ST1, HSPB1, HSPG2, HYAL3, ID1, ID3, IDI1, IFI6, IFITM1, IFITM2, IFITM3, IGFBP1, IGFBP3, IGFBP6, IGFBP7, IL1R1, IL1R2, IL1RN, IL6, INSIG1, INSYN2B, IRF1, IRS1, ISG20, ITGB3, ITGB6, JUNB, KCNH2, KCNH3, KCNJ16, KCNMB4, KCNN4, KIF26B, KITLG, KLF7, KRT5, KRT6A, KRT81, KRT86, LAMA2, LAMC2, LBH, LCN2, LDOC1, LFNG, LHX1, LHX9, LINGO1, LOXL2, LRG1, LRP1, LRRC17, LY6K, LYG2, LYPD1, LZTS3, MAMDC4, MAP2K6, MATN3, MCM5, MEFV, MEGF6, MINDY2, MMP1, MMP10, MMP2, MMP7, MOXD1, MRAP2, MSMO1, MT1X, MT2A, MUC5AC, MXD1, MYBL1, MYBL2, MYC, MYLK, MYLK2, MYOM3, MYZAP, NCAN, NEDD9, NES, NFASC, NID1, NKAIN4, NME1-NME2, NMNAT2, NMUR2, NOS3, NPTX2, NREP, NRP2, NT5E, OAS1, OAS2, OAS3, OLFM1, OLFML2A, OLFML3, P2RY6, PADI1, PADI2, PADI3, PCDHA7, PDZK1IP1, PGM2L1, PHF24, PHLDB2, PKDCC, PKIA, PLAT, PLAU, PLAUR, PLK2, PMEPA1, PMP22, PPARGC1A, PROCR, PROS1, PRR20G, PRR5L, PRSS23, PRSS33, PSG9, PTP4A1, PTPRB, PTPRD, PTX3, RAB7B, RASAL1, RASSF2, RASSF6, RBP4, RGS17, RNF103-CHMP3, RORC, RRAD, RXFP1, S100A2, S100A3, SAA1, SAA2, SCARA3, SCN4A, SCN8A, SDK1, SECTM1, SEMA3C, SEMA3D, SEMA4A, SEMA6A, SERPINA3, SERPINE1, SERTAD4, SH2D6, SH3BGR, SH3RF2, SHISA2, SIGLEC15, SLC16A2, SLC22A17, SLC23A1, SLC24A3, SLC25A29, SLC4A8, SLC7A7, SLCO2B1, SLIT3, SLITRK5, SLURP2, SMAD6, SMAD7, SMOC1, SOCS3, SOD3, SPANXA1, SPANXA2, SPANXB1, SPARC, SPEG, SRGN, SRPX, STON1, STRIP2, STX11, SULT1A1, SYNPO, TAGLN2, TGFB2, TGFBI, TGM2, THBS1, THSD4, TIAM1, TIPARP, TK1, TLL2, TM4SF18, TMC4, TMEM178B, TMEM86A, TNFRSF11B, TNFSF10, TNNC1, TNS1, TNS4, TPM1, TRIM22, TRIM6, TSPAN15, TSPAN2, TUBA4A, TUBB3, UBASH3B, UBXN10, UHRF1, UPK3B, VCAN, WDR76, WNT10A, ZBED2, ZNF165, ZNF222, ZNF367, ZNF404, ZNF486

Column: 12672_2025_2236_MOESM1_ESM.xlsx-control_vs_FA_DEG_final-Symbol
Genes (396): ACAA2, ACOX2, ACVRL1, ADAM19, ADAMTS2, ADAMTS7, ADAMTSL3, ADGRE1, ADGRG1, ADGRG2, ADRA1B, ADRB2, ADTRP, AFAP1L2, AGFG2, AHRR, ALDH3A1, ALDH4A1, ALPK2, ALX4, AMIGO2, AMPH, ANGPTL2, ANKRD1, ANXA2R, ANXA4, ANXA6, APOBEC3C, APOL3, AREG, ARG2, ARL4C, ARSL, ASTN2, ATF3, ATP10A, ATP2B2, AXL, B4GALNT2, BCAM, BCL3, BEX2, BHLHA15, BIRC7, BMF, BMP4, BMP7, C15orf62, C1QL1, C1QL4, C1QTNF1, C21orf58, CA9, CATSPER1, CAV1, CCBE1, CCDC80, CCL20, CCN1, CCN2, CD70, CD74, CD82, CDA, CDH1, CDH2, CDH3, CDH6, CDT1, CELF6, CFAP70, CFI, CLDN16, CLDN2, CLGN, CMKLR2, COL17A1, COL1A1, COL4A5, COL5A1, COL5A2, COL6A3, COL7A1, COL8A1, CRIP2, CRYAB, CRYBG1, CTSB, CXCL1, CYP1A1, CYP1B1, CYP26B1, CYP2J2, DAB2, DACT2, DCLK1, DDIT4L, DHRS3, DKK1, DMBX1, DNAJB9, DOCK2, DOK5, DPP4, DPYSL3, DPYSL5, E2F1, E2F2, ECM1, ECM2, EDN1, EFNB1, EGR3, ELFN2, EMP1, EMP3, ENC1, ENPP2, EPHA2, EPS8L3, ERVV-2, ETV1, F2R, F3, FAM131B, FAM43A, FBLN2, FER1L6, FGFBP1, FHL2, FHOD3, FIBCD1, FICD, FKBP7, FLRT3, FOXL1, FOXO1, FOXS1, FRMD5, FZD2, GABRD, GADD45B, GALNT10, GALNT14, GASK1B, GATA2, GBX2, GCOM1, GDA, GET1-SH3BGR, GFRA1, GINS2, GLI1, GLT8D2, GNAI1, GPR132, GPRC5A, GPSM3, GRM1, H3C6, HAPLN3, HES1, HLA-DMA, HLA-DMB, HMGCS1, HR, HS3ST1, HSPB1, HSPG2, HYAL3, ID1, ID3, IDI1, IFI6, IFITM1, IFITM2, IFITM3, IGFBP1, IGFBP3, IGFBP6, IGFBP7, IL1R1, IL1R2, IL1RN, IL6, INSIG1, INSYN2B, IRF1, IRS1, ISG20, ITGB3, ITGB6, JUNB, KCNH2, KCNH3, KCNJ16, KCNMB4, KCNN4, KIF26B, KITLG, KLF7, KRT5, KRT6A, KRT81, KRT86, LAMA2, LAMC2, LBH, LCN2, LDOC1, LFNG, LHX1, LHX9, LINGO1, LOXL2, LRG1, LRP1, LRRC17, LY6K, LYG2, LYPD1, LZTS3, MAMDC4, MAP2K6, MATN3, MATR3, MCM5, MEFV, MEGF6, MINDY2, MMP1, MMP10, MMP2, MMP7, MOXD1, MRAP2, MSMO1, MT1X, MT2A, MUC5AC, MXD1, MYBL1, MYBL2, MYC, MYLK, MYLK2, MYOM3, MYZAP, NCAN, NEDD9, NES, NFASC, NID1, NKAIN4, NME1-NME2, NMNAT2, NMUR2, NOS3, NPTX2, NREP, NRP2, NT5E, OAS1, OAS2, OAS3, OLFM1, OLFML2A, OLFML3, P2RY6, PADI1, PADI2, PADI3, PALM2AKAP2, PCDHA7, PDZK1IP1, PGM2L1, PHF24, PHLDB2, PKDCC, PKIA, PLAT, PLAU, PLAUR, PLK2, PMEPA1, PMP22, PPARGC1A, PROCR, PROS1, PRR20G, PRR5L, PRSS23, PRSS33, PSG9, PTP4A1, PTPRB, PTPRD, PTX3, RAB7B, RASAL1, RASSF2, RASSF6, RBP4, RGS17, RNF103-CHMP3, RORC, RRAD, RXFP1, S100A2, S100A3, SAA1, SAA2, SCARA3, SCN4A, SCN8A, SDK1, SECTM1, SEMA3C, SEMA3D, SEMA4A, SEMA6A, SERPINA3, SERPINE1, SERTAD4, SH2D6, SH3BGR, SH3RF2, SHISA2, SIGLEC15, SLC16A2, SLC22A17, SLC23A1, SLC24A3, SLC25A29, SLC4A8, SLC7A7, SLCO2B1, SLIT3, SLITRK5, SLURP2, SMAD6, SMAD7, SMOC1, SOCS3, SOD3, SPANXA1, SPANXA2, SPANXB1, SPARC, SPEG, SRGN, SRPX, STON1, STRIP2, STX11, SULT1A1, SYNPO, TAGLN2, TGFB2, TGFBI, TGM2, THBS1, THSD4, TIAM1, TIPARP, TK1, TLL2, TM4SF18, TMC4, TMEM178B, TMEM86A, TNFRSF11B, TNFSF10, TNNC1, TNS1, TNS4, TPM1, TRIM22, TRIM6, TSPAN15, TSPAN2, TUBA4A, TUBB3, UBASH3B, UBXN10, UHRF1, UPK3B, VCAN, WDR76, WNT10A, ZBED2, ZNF165, ZNF222, ZNF367, ZNF404, ZNF486
